Source: Rummagene, which extracts columns of genes from supplementary tables. Genes are given as human symbols even where the study used another organism, and not in the table's order.

Genes (9): FTH1, PCBP1, FTL, APP, PCBP4, TFRC, PCBP3, TUBB, PCBP2
Column: ijms-22-03248.nxml--Gene

Paper: PMC8004801
